Paper: PMC11563416
Gene lists read by software from the paper's tables and supplementary files (Rummagene). Names were converted to human gene symbols, whatever the organism studied; row order is not kept.

Column: pone.0309964.s005.xlsx-P_values-P_values_and_adjusted_p_values_for_differential_gene_expression_analysis
Genes (40): CASP1, CASP4, CCL20, CCL5, CXCL1, CXCL10, CXCL2, CXCL3, CXCL5, CXCL8, CXCR1, CXCR3, CYP24A1, CYP27B1, IFNAR1, IFNB1, IFNG, IFNGR1, IL10, IL17C, IL18, IL1A, IL1B, IL1R1, IL1RN, IL33, IL6, IL6R, IL6ST, MIF, NLRP3, RXRA, SOCS1, SOCS3, STAT1, STAT2, STAT3, TGFB1, TNF, VDR

Column: pone.0309964.s006.xlsx-Sheet1-Table_S3_Primers_for_Gene_expression_analysis
Genes (45): ACTB, CASP1, CASP4, CCL20, CCL5, CXCL1, CXCL10, CXCL2, CXCL3, CXCL5, CXCL8, CXCR1, CXCR3, CYP24A1, CYP27B1, GAPDH, IFNAR1, IFNB1, IFNG, IFNGR1, IL10, IL17C, IL18, IL1A, IL1B, IL1R1, IL1RN, IL33, IL4, IL6, IL6R, IL6ST, MIF, NLRP3, NOS2, PPIA, RXRA, SOCS1, SOCS3, STAT1, STAT2, STAT3, TGFB1, TNF, VDR
